Source: Rummagene, which extracts columns of genes from supplementary tables. Genes are given as human symbols even where the study used another organism, and not in the table's order.

Genes (7): CD27 CD276 CD4 CD40LG CD44 FN1 PTPRC
Column: fimmu-14-1012799.nxml--HT_treated_vs_control
Caption: levels between groups were involved in optimal T cell function and antigen presentation ( **Table 1**)  Differential expression of immune-relevant proteins between control, histotripsy-treated, and histotripsy-abscopal tumors on day 7F4/80CD14CD45CD27CD40CD28IFNγRgranzyme BB7H3CD4GITRCD11c

Genes (8): CD14 CD27 CD276 CD28 CD4 CD40 PTPRC TNFRSF18
Column: fimmu-14-1012799.nxml--HT_abscopal_vs_control

Paper: PMC9900174
